Gene lists read by software from the paper's tables and supplementary files (Rummagene). Names were converted to human gene symbols, whatever the organism studied; row order is not kept.

Genes (860): ACTB ACTG1 ACTN1 ACTN2 ACTN3 ACTN4 ACVR1 ACVR1B ACVR1C ACVR2A ACVR2B ACVRL1 ADGRB1 AGRN AKT1 AKT2 AKT3 AMH AMHR2 APAF1 APC APC2 ARHGAP35 ARHGAP5 ARRB1 ARRB2 ATF2 ATM ATR AXIN1 AXIN2 BAD BAX BBC3 BCAR1 BCL2 BCL2L1 BDNF BID BIRC2 BIRC3 BMP2 BMP4 BMP5 BMP6 BMP7 BMP8A BMP8B BMPR1A BMPR1B BMPR2 BRAF BTRC CACNA1A CACNA1B CACNA1C CACNA1D CACNA1E CACNA1F CACNA1G CACNA1H CACNA1I CACNA1S CACNA2D1 CACNA2D2 CACNA2D3 CACNA2D4 CACNB1 CACNB2 CACNB3 CACNB4 CACNG1 CACNG2 CACNG3 CACNG4 CACNG5 CACNG6 CACNG7 CACNG8 CACYBP CAMK2A CAMK2B CAMK2D CAMK2G CAPN2 CASP3 CASP8 CASP9 CAV1 CAV2 CAV3 CBL CBLB CBLC CCL1 CCL11 CCL13 CCL14 CCL15 CCL16 CCL17 CCL18 CCL19 CCL2 CCL20 CCL21 CCL22 CCL23 CCL24 CCL25 CCL26 CCL27 CCL28 CCL4 CCL5 CCL7 CCL8 CCNB1 CCNB2 CCNB3 CCND1 CCND2 CCND3 CCNE1 CCNE2 CCNG1 CCNG2 CCR1 CCR3 CCR4 CCR6 CCR7 CCR8 CCR9 CD14 CD27 CD36 CD40 CD40LG CD44 CD47 CD70 CD82 CDC25B CDC42 CDK2 CDK4 CDK6 CDKN1A CDKN2A CDKN2B CER1 CHAD CHD8 CHEK1 CHEK2 CHRD CHUK CISH CLCF1 CNTF CNTFR COL11A1 COL1A1 COL1A2 COL2A1 COL3A1 COL4A1 COL4A2 COL4A4 COL4A6 COL5A1 COL5A2 COL5A3 COL6A1 COL6A2 COL6A3 COMP COP1 CREBBP CRK CRKL CSF1 CSF1R CSF2 CSF3 CSF3R CSNK1A1 CSNK1E CSNK2A1 CSNK2A2 CTBP1 CTBP2 CTF1 CTNNB1 CTNNBIP1 CUL1 CX3CL1 CX3CR1 CXCL1 CXCL10 CXCL11 CXCL12 CXCL13 CXCL14 CXCL16 CXCL2 CXCL3 CXCL5 CXCL6 CXCL8 CXCL9 CXCR2 CXCR3 CXCR4 CXCR6 CXXC4 CYCS DAAM1 DAAM2 DAG1 DCN DDB2 DDIT3 DIAPH1 DKK1 DKK2 DKK4 DOCK1 DUSP1 DUSP10 DUSP14 DUSP16 DUSP2 DUSP3 DUSP4 DUSP5 DUSP6 DUSP8 DUSP9 DVL2 DVL3 E2F4 E2F5 ECSIT EDA EDA2R EDAR EGF EGFR EI24 ELK1 ELK4 EP300 EPO EPOR ERBB2 FARP2 FAS FASLG FBXW11 FGF1 FGF10 FGF11 FGF12 FGF13 FGF14 FGF16 FGF17 FGF18 FGF19 FGF2 FGF20 FGF21 FGF22 FGF23 FGF3 FGF4 FGF5 FGF6 FGF7 FGF8 FGF9 FGFR1 FGFR2 FGFR3 FGFR4 FLNA FLNB FLNC FLT3 FLT3LG FLT4 FN1 FNDC1 FNDC3A FNDC4 FNDC5 FOS FOSL1 FRAT1 FRAT2 FST FYN FZD1 FZD10 FZD2 FZD3 FZD4 FZD5 FZD6 FZD7 FZD8 FZD9 GADD45A GADD45B GADD45G GDF5 GH1 GH2 GHR GNA12 GNG12 GP1BA GP1BB GP5 GP6 GP9 GRB2 GSK3B GTSE1 HGF HMMR HRAS HSPG2 IBSP ID1 ID2 ID3 ID4 IFNA1 IFNA10 IFNA16 IFNA2 IFNA21 IFNA5 IFNA6 IFNA7 IFNA8 IFNAR1 IFNAR2 IFNB1 IFNE IFNG IFNGR1 IFNGR2 IFNK IFNL1 IFNL2 IFNLR1 IFNW1 IGF1 IGFBP3 IKBKB IKBKG IL10 IL10RA IL10RB IL11 IL11RA IL12A IL12B IL12RB1 IL12RB2 IL13 IL13RA1 IL13RA2 IL15 IL15RA IL17A IL17B IL17RA IL17RB IL18 IL18R1 IL18RAP IL19 IL1A IL1B IL1R1 IL1R2 IL1RAP IL2 IL20 IL20RA IL21 IL21R IL22 IL22RA1 IL22RA2 IL23A IL23R IL24 IL25 IL26 IL2RA IL2RB IL2RG IL3 IL4 IL4R IL5 IL5RA IL6 IL6R IL6ST IL7 IL7R IL9 ILK INHBA INHBB INHBC INHBE IRF9 ITGA10 ITGA11 ITGA2 ITGA2B ITGA3 ITGA4 ITGA5 ITGA6 ITGA7 ITGA8 ITGA9 ITGAV ITGB1 ITGB3 ITGB4 ITGB5 ITGB6 ITGB7 ITGB8 JAK1 JAK2 JAK3 JUN JUND KDR KIT KITLG KRAS LAMA1 LAMA2 LAMA3 LAMA4 LAMA5 LAMB1 LAMB2 LAMB3 LAMB4 LAMC1 LAMC2 LAMC3 LAMTOR3 LEF1 LEFTY1 LEFTY2 LEP LEPR LIF LIFR LRP5 LRP6 LTBP1 LTBR MAP2K1 MAP2K2 MAP2K3 MAP2K4 MAP2K5 MAP2K6 MAP2K7 MAP3K1 MAP3K10 MAP3K12 MAP3K13 MAP3K14 MAP3K2 MAP3K20 MAP3K3 MAP3K4 MAP3K5 MAP3K6 MAP3K7 MAP3K8 MAP4K1 MAP4K2 MAP4K3 MAP4K4 MAPK1 MAPK10 MAPK11 MAPK12 MAPK13 MAPK14 MAPK3 MAPK7 MAPK8 MAPK8IP1 MAPK8IP2 MAPK8IP3 MAPK9 MAPKAPK2 MAPKAPK3 MAPKAPK5 MAPT MAX MDM2 MDM4 MECOM MEF2C MET MKNK1 MKNK2 MMP7 MOS MPL MRAS MYC MYL6 MYLK MYLK2 NF1 NFAT5 NFATC1 NFATC2 NFATC3 NFATC4 NFKB1 NFKB2 NGF NGFR NKD1 NKD2 NLK NODAL NOG NR4A1 NRAS NTF3 NTRK1 NTRK2 OSM OSMR PAK1 PAK2 PAK3 PAK4 PAK5 PAK6 PARVA PARVB PARVG PDGFB PDGFC PDGFD PDGFRA PDGFRB PDPK1 PERP PF4 PF4V1 PGF PIAS1 PIAS2 PIAS3 PIAS4 PIDD1 PIK3CA PIK3CB PIK3CD PIK3CG PIK3R1 PIK3R2 PIK3R3 PIK3R5 PIM1 PIP5K1C PITX2 PLA2G10 PLA2G12A PLA2G12B PLA2G1B PLA2G2A PLA2G2D PLA2G2E PLA2G2F PLA2G3 PLA2G4A PLA2G5 PLA2G6 PLCB1 PLCB2 PLCB3 PLCB4 PLEKHO2 PMAIP1 PORCN PPARD PPBP PPM1A PPM1B PPM1D PPP1CA PPP1CB PPP1CC PPP1R12A PPP2CA PPP2CB PPP2R1A PPP2R1B PPP2R2A PPP2R2B PPP2R2C PPP3CA PPP3CB PPP3CC PPP3R1 PPP3R2 PPP5C PRICKLE1 PRICKLE2 PRKACA PRKACB PRKACG PRKCA PRKCB PRKCG PRKX PRL PRLR PSEN1 PTEN PTK2 PTPN11 PTPN5 PTPN6 PTPN7 PTPRR PXN RAC1 RAC2 RAC3 RAF1 RAP1A RAPGEF1 RAPGEF2 RASA1 RASA2 RASGRF1 RASGRP1 RASGRP2 RASGRP3 RASGRP4 RBL1 RBL2 RBX1 RCHY1 RELN RELT RHOA ROCK2 RPRM RPS6KA1 RPS6KA2 RPS6KA3 RPS6KA4 RPS6KA5 RPS6KA6 RPS6KB1 RPS6KB2 RRAS RRAS2 RRM2 RRM2B RUVBL1 SDC1 SDC2 SDC3 SDC4 SENP2 SERPINB5 SERPINE1 SESN1 SESN2 SESN3 SFN SFRP1 SFRP2 SFRP4 SFRP5 SHC1 SHC3 SHC4 SHISA5 SIAH1 SKP1 SMAD1 SMAD2 SMAD3 SMAD4 SMAD5 SMAD6 SMAD7 SMAD9 SMURF1 SMURF2 SOCS1 SOCS2 SOCS3 SOCS4 SOCS5 SOCS6 SOS1 SOS2 SOX17 SP1 SPP1 SPRED1 SPRED2 SPRY1 SPRY2 SPRY4 SRC SRF STAM STAM2 STAT1 STAT2 STAT3 STAT4 STAT5A STAT5B STAT6 STEAP3 STK3 STK4 STMN1 SV2A SV2B TAB1 TAB2 TAOK1 TAOK2 TAOK3 TBL1X TBL1XR1 TBL1Y TCF7 TCF7L1 TCF7L2 TFDP1 TGFB1 TGFB2 TGFB3 TGFBR1 TGFBR2 THBS1 THBS2 THBS3 THBS4 TLN1 TLN2 TNC TNFRSF10A TNFRSF10B TNFRSF10C TNFRSF10D TNFRSF11A TNFRSF11B TNFRSF12A TNFRSF13B TNFRSF13C TNFRSF14 TNFRSF17 TNFRSF18 TNFRSF19 TNFRSF1A TNFRSF1B TNFRSF21 TNFRSF25 TNFRSF4 TNFRSF6B TNFRSF8 TNFRSF9 TNFSF10 TNFSF11 TNFSF12 TNFSF13 TNFSF13B TNFSF14 TNFSF15 TNFSF18 TNFSF4 TNFSF8 TNFSF9 TNN TNR TP53 TP53AIP1 TP53I3 TP73 TPO TRAF2 TRAF6 TSC2 TSLP TTN TYK2 VANGL1 VANGL2 VASP VAV1 VAV2 VAV3 VCL VEGFA VEGFB VEGFC VEGFD VTN VWF WIF1 WNT1 WNT10A WNT10B WNT11 WNT16 WNT2 WNT2B WNT3 WNT4 WNT5A WNT5B WNT6 WNT7A WNT7B WNT8A WNT8B WNT9A WNT9B XCL1 XCR1 XIAP ZFYVE16 ZFYVE9 ZMAT3 ZYX
Column: 1752-0509-5-82-S5.TXT--GeneSymbol
Caption: BMP6 treatment in three representative pathways in detail (Figure 3 a-c and Additional file 1,2,3,4,**5**)  Additional file 5the input pathway expression data, i.e. standardized fold changes, used by KEGGanim web tool to generated the KEGG Pathway plots in Figure 3  Click here for file

Paper: PMC3126716
